Paper: PMC13655246
Source: Rummagene, which extracts columns of genes from supplementary tables. Genes are given as human symbols even where the study used another organism, and not in the table's order.

Column: ADVS-9999-e78201-s002.xlsx-S11-Supplementary_Table_11_Genes_significantly_associated_with_microbial_taxa_pathways_identified_by_rare_SVs-based_GWAS_analysis
Genes (53): ABCA7 ARID3A ARL6IP6 CAST CES5A CREBRF CRYL1 DENND2B DNAJA2 EDA2R EPM2A FARP2 GFUS GNAO1 HINT1 HLA-DQA1 HSF5 INTS9 ITSN2 JAKMIP2 KCNB1 LMCD1 LVRN MEIKIN MINK1 MTMR3 MTRES1 MYCBPAP OTOGL PALD1 PCED1B PDGFRA PEAR1 PELI1 PJVK PLCD4 PRKCQ PTPN12 RAB19 RASGRF1 RPL32 RSPH6A RSPO2 SETD2 SGSM1 SIGLEC6 SLC25A18 SLC9A3 SMO SRRM1 TBC1D23 UBE2I ZNF624

Column: ADVS-9999-e78201-s002.xlsx-S15-Supplementary_Table_15_Genes_significantly_associated_with_blood_metabolites_identified_by_rare_SVs-based_GWAS_analysis
Genes (21): APPBP2 ATG14 BCL7B CLN3 ELF2 GINS3 HNF4G IL6ST MORC4 NISCH NT5M PLEKHA6 PSMD12 RABEPK RBPMS SCN3A SLC9A3 SORCS3 SPIRE2 TTN WDFY4

Column: ADVS-9999-e78201-s002.xlsx-S18-Supplementary_Table_18_Previously_reported_SVs-related_signals_in_the_TOPMed_program_and_their_replicationin_this_study
Genes (8): ATXN2 CAPN15 CCND3 FAM234A KCNJ18 PSORS1C1 RAB7A TMPRSS6

Column: ADVS-9999-e78201-s002.xlsx-S23-Unnamed_4
Genes (36): ACP3 ALLC ARL14EP BTRC CHCHD6 EIF4G3 FNDC3B GCNT2 IPO5 KIF26B LTBP1 MIA2 MKRN2OS MOB3A NLRP1 NUMB PI4K2A PLB1 PPP2R3B PRAMEF2 PRKN PRRC2B PTPRN2 RBM47 RGS22 RNF182 ROBO2 SCNN1D SCRG1 TBC1D22A TCAF2 TCERG1 TMEM132D WWC2 ZNF106 ZNF74
